Paper: PMC11704217
Source: Rummagene, which extracts columns of genes from supplementary tables. Genes are given as human symbols even where the study used another organism, and not in the table's order.

Column: jomes-33-4-275.nxml-Table_1-Key_marker_genes27_28
Genes (15): CYBB, MYOCD, STEAP4, KLRD1, JAM2, MSLN, IL7R, MAFB, PRLR, MS4A1, PROX1, FLT3, CSF3R, PDGFRA, CPA3
